Source: Rummagene, which extracts columns of genes from supplementary tables. Genes are given as human symbols even where the study used another organism, and not in the table's order.

Genes (19): CXCL10 IL1B CXCL11 CXCL1 TNFRSF11A SOS1 PLAU CXCL2 CXCL3 CX3CL1 RELB IKBKE NFKBIA BIRC3 CSF1 CXCL8 TNFAIP3 CCL22 CCL20
Column: ijms-23-14519.pdf-3-Unnamed_0

Genes (5): BCL3 ICAM1 FOSL1 FOS LCN2
Column: ijms-23-14519.pdf-4-Gene_Symbol

Genes (15): CSF1 CXCL2 CX3CL1 IL1B CXCL10 CXCL1 BIRC3 CXCL11 CXCL3 CCL20 TNFRSF11A TNFAIP3 CXCL8 RELB PLAU
Column: ijms-23-14519.pdf-5-Gene_Symbol

Genes (9): CCR6 LCN2 FOSL1 FOS ICAM1 SOS1 IKBKE CCL22 BCL3
Column: ijms-23-14519.pdf-6-NFKBIA

Paper: PMC9739243
